Paper: PMC9329539
Gene lists read by software from the paper's tables and supplementary files (Rummagene). Names were converted to human gene symbols, whatever the organism studied; row order is not kept.

Column: fmed-09-883565.nxml--Gene_symbol
Genes (13): NQO2, BLOC1S5, DSP, SERPINB6, FARS2, IRF4, F13A1, TFAP2A, TUBB2B, FOXC1, RIPK1, TUBB2A, LYRM4
